Paper: PMC6310112
Source: Rummagene, which extracts columns of genes from supplementary tables. Genes are given as human symbols even where the study used another organism, and not in the table's order.

Column: v1.xml-TABLE_III-Gene
Genes (16): ABI3 ARHGDIB BIN2 CCR7 CD52 IL16 LCK LILRB1 LILRB3 RAC2 RGL4 S1PR4 SIT1 SP140 WIPF1 ZNF831
